Source: Rummagene, which extracts columns of genes from supplementary tables. Genes are given as human symbols even where the study used another organism, and not in the table's order.

Genes (20): ANKRD11 CDK10 CHMP1A CPNE7 DBNDD1 DEF8 DPEP1 DRC4 FANCA MC1R PRDM7 RPL13 SPATA2L SPATA33 SPG7 SPIRE2 TCF25 TUBB3 VPS9D1 ZNF276
Column: Table6.xlsx-16q24_3_rearrangement_A-Unnamed_25
Caption: Click here for additional data file

Genes (41): CALCOCO2 CBX1 CDC27 CDK5RAP3 COPZ2 EFCAB13 GOSR2 HOXB1 HOXB13 HOXB2 HOXB3 HOXB4 HOXB5 HOXB6 HOXB7 HOXB8 HOXB9 ITGB3 KPNB1 LRRC46 MRPL10 MYL4 NFE2L1 NPEPPS NSF OSBPL7 PNPO PRAC1 PRAC2 PRR15L RPRML SCRN2 SKAP1 SNX11 SP2 SP6 TBKBP1 TBX21 TTLL6 WNT3 WNT9B
Column: Table6.xlsx-17q21_31_rearrangement_B-Unnamed_25
Caption: Click here for additional data file

Paper: PMC8671832
